Gene lists read by software from the paper's tables and supplementary files (Rummagene). Names were converted to human gene symbols, whatever the organism studied; row order is not kept.

Genes (10): PTP4A2, CYFIP2, CASZ1, ANKRD22, LUZP1, ECHDC1, TMEM98, TBC1D10A, BCL10, FSTL3
Column: 12935_2025_3753_MOESM1_ESM.pdf-0-Primers

Paper: PMC11938592
